Gene lists read by software from the paper's tables and supplementary files (Rummagene). Names were converted to human gene symbols, whatever the organism studied; row order is not kept.

Genes (6): CD226, CLEC16A, ERBB3, IFIH1, PTPN2, SH2B3
Column: v1.xml-Table_2-Unnamed_0

Paper: PMC2718424
